Paper: PMC5564650
Gene lists read by software from the paper's tables and supplementary files (Rummagene). Names were converted to human gene symbols, whatever the organism studied; row order is not kept.

Column: oncotarget-08-48321-s005.docx-0-Gene
Caption: of these proteins in the two networks with major cardiovascular diseases are shown in **Supplementary Table S4**
Genes (9): CLIC5 S100A1 MVP PAK4 MTPN CAV2 ZYX CALD1 PPIA

Column: oncotarget-08-48321-s005.docx-1-Gene
Caption: of these proteins in the two networks with major cardiovascular diseases are shown in **Supplementary Table S4**
Genes (5): CRYAB CD9 RPL27A ABCD3 NRP1
